Paper: PMC8273913 (part 3 of 3)
Source: Rummagene, which extracts columns of genes from supplementary tables. Genes are given as human symbols even where the study used another organism, and not in the table's order.

Column: Data_Sheet_3.xlsx-Modules_with_High_Negative_Cor-E-GEOD-18670
Caption: filtered. Selected genes for all modules are provided in the first data sheet of **Supplementary Table 2**  Click here for additional data file
Genes (623): BEX4 LIFR DNAJB4 SIM1 NAP1L5 KLHDC8A CLASP2 PRKCB UNC80 ZNF91 CELF2 ALDH5A1 GPR158 ARHGAP24 TLR10 STXBP6 CEP112 UBE2J1 CYFIP2 CDH18 GAPT WDR35 DYM ZNF10 FRRS1L CYSLTR1 RGS7 RORB PLA2G12A CTTNBP2 KAT2B TNFSF8 MPP1 CPEB3 SCGN SPINK2 DMD CFI VCF2 XPR1 MAPK10 FNDC3A DDX25 RAB9B IGSF11 GPAM HMGN5 CRTAC1 APPL1 C3AR1 RGS22 ERG MYOZ1 LILRA1 CXCR2 SMAD5 ASB9 TMEM131L ADGRV1 INSM1 SCAMP5 NRK ETFBKMT CAND2 FGL2 ZNF559 MORN4 SEZ6L TTN GPR65 RGS18 PPARGC1A DOP1A SLC16A9 RAB3C KCNJ6 PDLIM3 RIOK2 MRTFB PTPRD FGF14 PARM1 INS MAN1A2 PTN ACSS3 ZNF883 METAP2 SORBS2 PCCA PLAC9 PIPOX STX12 COX11 SESN1 ADAMTSL3 RAMP3 ISCA1 CFAP91 CLU WDR89 PDE3B SRGN TAFA2 TMEM170B GIMAP6 USP16 CTNNA2 PAPPA2 ALDH1A1 HCFC2 NCAM1 CRH FREM1 TBCEL DNAJC12 PRUNE2 SBSPON CD36 C22orf42 HSDL2 RNF182 ANKRD12 NEUROD1 CXXC4 EEF1A1 SGSM1 PDIK1L SCML4 DNAJC6 SIX2 ANO5 CADPS ELAVL4 PCM1 ASPA HECTD2 SYNGR4 MPP7 C10orf143 CERS4 RYR2 SOAT1 ADCYAP1 SCN3B IMMP2L SMIM8 GPM6B SCG5 ACADL GAS2 TMEM150C OGFRL1 ARHGAP28 CHGA EPM2A MRLN RADX EMCN INSIG1 SCG3 GPC3 CPLX2 IGF1 GNL3 BMP5 OPCML TCEAL2 KIF5C SLC7A8 ZNF596 ZNF420 HBB DNAJC18 CCDC121 NUDT9 KCNK3 SLIT1 ACRBP SCD5 PADI4 DENND5B ABCB1 CR1 ZBED11 PTPN5 FABP4 PGRMC2 TMOD1 MEF2C TXNL1 KCNK17 TEX2 EVI2B PREPL CDH10 TMED5 PNRC2 CDH22 ARHGEF26 ARRDC4 IDNK AQP1 ANKS1B STARD13 PLAAT1 ANGPTL1 PPP6C SCN3A KIF1A ATP8B4 TCERG1L SNAP25 PCP4 ARB2A NCALD DUSP26 RERG RSBN1 RTN1 RBP4 PITPNC1 PCSK1 BORCS7 PTGER4 BEX1 RGL4 KBTBD8 CNST PCDH9 KLRB1 CRYBA2 SATB1 NOL4 BTD TUNAR ATG4C SVOP SLC2A13 HGF SLC4A8 ZNF22 DLG2 RSU1 SESN3 TMEM70 STK33 SCG2 ADH1A KCNG3 CREBL2 PDE3A SELENOP PAPSS2 MOB1B NRXN1 MYO3A KCNAB1 CNTRL ACAT1 TBC1D4 GPR155 ATP8A1 ASTN2 KL ABCA5 AP1S2 SLC7A14 GUCY1A1 KCNK16 ROR1 DPY19L2 RASD1 KRT222 ZNF354C FBXO30 ZNF738 PROX1 ACADM ZNF24 MRO STXBP4 ACKR1 TENT5C AKAP7 KLRF1 CHL1 TMX4 TFPI2 RNF130 WLS KLHL42 CIRBP RIMBP2 CTNND2 SLCO4C1 CCDC141 PGM3 ERBB4 LRRN2 DCX STOX2 CPE SSX2IP B4GALT6 HDHD2 OTOGL PLCE1 VIPR2 CELF4 BBIP1 HHATL GNG2 ZZZ3 GET1 TM4SF18 ELOVL2 FSTL5 GAD2 PPP1CB ZNF583 CYB5D1 RAB39B SRR ANGPTL7 WIPF3 HLF RNF150 FZD3 ZNF704 DTNA PDE5A TRPM3 PAK3 SLCO5A1 VLDLR CSRNP3 APOH LAMTOR3 PDE4DIP RANBP6 RGL1 TMEM132B ZNF804A EIF4E3 ACADSB TDRD9 CUL3 GRIA2 NSG2 CTNNA3 RWDD1 MNDA SLCO1C1 TDRP PLPPR1 SLC17A6 HS6ST2 FILIP1L TMEM64 ZBED3 MTUS2 N4BP2 USP2 SLC16A7 IAPP NAMPT ANKRD34C AZI2 KLHL15 S100A12 PDE8B EXOC6 DCUN1D5 C22orf39 ING3 XKR4 PTPRN F8 FOXP2 LIMCH1 RGN F10 ADCY1 RHOBTB3 TTLL7 DIRAS3 QKI KLB CHODL ETFRF1 RFK ASNSD1 SH3GL2 EPHX2 GNG7 SMARCA2 CLEC4E ATRNL1 C5 CALCRL SV2B LMO3 TMEM108 PLCL2 NIBAN1 PPP1R1A GPR34 FAM171A1 ATP2B1 ACSM5 AFG3L2 ABCC8 GTF2H5 RPS23 CEP68 TSPAN7 MCOLN3 FBXO3 CDC37L1 PSIP1 CXCL12 ABRAXAS1 NOVA1 KCNMA1 CNKSR3 LMO2 TAF9B FGF12 SST PRKAR2B QDPR KANK1 COX7B PDCD2 KLHL13 CACNA2D2 TTR PPM1L ULK2 CYP39A1 PIGK TRIM9 ECHDC1 RCAN2 MAN1A1 KY PLCG2 PLCXD3 TRMT9B DORIP1 GNAO1 RRAGD PTGER3 GRIN2A MBD5 ACVR1C ELL2 GPR18 STEAP4 PPID PBX1 NEFL CFC1 ELAC1 SERPINI1 SGMS1 AOX1 NFIB SCRG1 PLCB1 FYB2 SNCA PDE1C GALNT16 CCDC69 TRIP11 PEG3 IRAK1BP1 NT5DC1 ZMAT3 PALMD CX3CR1 AKAIN1 MTERF2 CUL5 CACNB2 CEP85L IGSF1 TAGLN3 SPAG16 ELMOD2 DZIP1 GGTA1 FMC1 NTRK2 DPH3 PIKFYVE ATF7IP2 ME1 GRIA3 GKAP1 ERO1B DENND4A AK9 MAPT P2RY12 CLGN NEXMIF GIMAP7 KCNA5 P2RY14 AGTPBP1 CD79B CPEB4 HHEX PCSK2 SLC30A8 KIAA1958 FAM228B FMN2 MAPDA LONRF2 IL6ST CBLN4 ELAPOR2 DTWD1 PDGFD ZNF711 MYRIP MTURN GAB1 A1CF SLC29A4 WSCD2 SLC25A34 LRRK2 G6PC2 CSGALNACT1 CILP MGAT4A UCHL1 PRLR MLIP SGK1 PPM1E ZFP28 CADM1 HEPACAM2 DCLK1 FMO2 RBP7 NAP1L2 SLC7A2 NIPSNAP3B MPC2 CLIC2 DNAJB9 MAP9 UBL3 GLDN PCDH19 TMEM132C TMEM220 CGNL1 FAM13A HS6ST3 SYT4 BCAT1 KCNMB2 EPCIP VAPA NUDT3 IFRD1 CHST9 TMT1A EAF2 ANKRD46 CCR2 ENPP2 N4BP2L2 GADD45B USP47 HMGCLL1 MS4A7 RERGL HSPB8 SORCS1 LRRN3 BCLAF1 OLFM1 LRFN5 EIF3F BRS3 EPS15 INA CAVIN2 MAP2 GSTA4 HBD GPM6A FBXL5 ITM2A GDAP1 ST8SIA3 GPRIN3 ZCCHC18 CNOT6L FLRT2 PI16 FFAR1 RUBCNL DPP6 UQCRB HADH SERPINA10 HMGN3 VAT1L NPTX2 ALKAL2 ITPR2 ECHDC3 TTLL11

Column: Data_Sheet_3.xlsx-Modules_with_High_Negative_Cor-E-GEOD-41368
Caption: filtered. Selected genes for all modules are provided in the first data sheet of **Supplementary Table 2**  Click here for additional data file
Genes (703): DCLRE1A CTRL SRPRB PEBP1 ARSL TC2N MKNK1 IFT20 FKBP11 NDUFA10 TXNL1 SIDT2 HERPUD1 SPATA13 JPH1 ERRFI1 OARD1 GIPC2 MACROD1 BCKDHB FAF1 IQGAP2 CCNG1 RWDD2B TMEM131L ERLIN2 TPST2 PRDX2 MAST3 ERP44 SLC39A5 NUPR1 SLC39A14 TRIM45 MRPL33 GAMT EPB41L4B NTN4 FRAS1 SLC25A25 SWT1 PTGER4 RAP1GAP CCT6B SAV1 WDFY2 SLC39A3 CEBPG SLC38A3 RPL7A REPS2 LDHB FAM162A BNIP3 GRB10 SORBS2 KCMF1 RPL13 MRPS22 SSR3 PEX5L NIBAN1 CCKBR IGFBP2 SLC38A5 TMEM125 LNX1 MAT1A SERPINI1 RHOBTB3 TRHDE LARP1 ALB RWDD2A SLC16A7 OR6T1 MAPK9 PRELID1 GCNT4 CCNC SEL1L ALG2 OR4D5 SLC1A2 RNF186 ABAT MAP7 HEBP1 GPT2 GRB14 CHKA COA3 PAQR5 TMED6 CEL LMBRD1 PGM3 SND1 SAT2 MRS2 RNASE1 MCCC1 FGFR2 NSUN7 ALKAL2 CELA2B FAIM ACADVL DNPH1 PFKFB1 PLA2G1B CCDC91 PPP1R9A COL9A3 PSAT1 PPARGC1A CTRC NRG4 HSD17B8 SLC3A1 YIPF4 ING2 MCFD2 MUC15 CDNF DHRS12 PIK3CB SLC17A4 ZRANB3 AQP8 FAM3B RPS2 HUNK SSR4 N4BP2L1 BOD1 SH3YL1 KLB DHTKD1 THNSL1 TEX47 RFC1 ZNF395 FUT5 SERP1 ZNF302 TATDN1 MTMR12 NUCB2 AZIN1 RNF144A ENPP1 ZNF852 TF NLK LRRC28 RORC ERP27 DENND1B NR5A2 TMED3 CNPY1 SFXN4 DERL2 MAN2A1 SCFD1 SLC39A8 SEC63 GVQW3 CHN2 ADRA2C ZCRB1 PATJ SCP2 TCEA3 LOC441239 MTIF3 UNC45B ZNF503 DPP10 UCHL5 ISCA1 ZNF704 ZNF622 TIMCC FOXA2 LRTM2 XBP1 KRTAP12-4 AARS1 OR10S1 KLHDC2 CPA2 SLC4A4 SEC61A1 NPHS1 MGAM2 KAZN SCAMP5 PEX7 C3orf52 COASY CCDC141 PCCB PABPC4 TRPV6 SPX GDAP2 SRM BRSK2 SHANK2 DLG3 MPP7 C5 LGR4 USH1G ERP29 CERS4 PDK4 ZDBF2 CFAP68 EIF4H HS6ST2 ODR4 ZNF710 PHLPP1 INSR SPCS3 FUT1 CTTNBP2 NR3C2 HAGH ALDH1L1 MYRIP KCNJ8 PM20D1 ABCA5 TOMM20 PGAP2 ATXN7 EPHX1 PON3 SLC33A1 RPS7 ONECUT1 CNKSR3 TMEM258 MEIS1 SRPRA TRIT1 CYB561 ENOSF1 KIAA1958 XPNPEP1 TMED9 SLC43A1 SGK2 ALG5 TIMM13 TCEA1 TMEM205 STOX2 ARFGAP3 TMEM18 DMKN TADA2B EPRS1 RGN PACRG ANKRD62 SPCS1 ACSM3 OR6M1 PLAAT5 NPRL2 RBP1 GSTA1 XTBD1 ANO5 PHYH PPP1R36 ATOSA ALG14 KSR1 PSMD6 RPL36AL SMPDL3B ARFGEF2 PDHA1 FAAH2 ESRRG USP30 SCTR ECI2 IL22RA1 LGALS2 MAP2K6 SRSF9 BANF2 RPL8 TSPAN6 HPN COQ8A ACADSB PLPBP PCBD1 TMEM72 MINAR1 SLC25A15 CYP51A1 ACP1 GLRB BSPRY NADK2 KCNA4 EFCAB6 PAH DYM GCAT RPS17 LHFPL5 LPAR3 PGBD5 PRSS3 FAM13A GMNN PHKA2 ENKD1 CCDC198 ORMDL3 SLC41A1 ZNF575 GALNT11 DNAH7 POLDIP2 ERLEC1 MAT2A PBX1 GRAMD1C B3GALNT2 ANKRD53 ACADL NOSIP ZNF804B CD24 CPB1 GPHA2 HIBCH FBXO25 PDCD4 RPL22L1 EGF FBXW12 F11 UBE2D4 CPEB3 MLYCD ARHGEF38 NAA16 GDF10 ARMC3 ACO1 MYOM1 PRSS12 EEF2 TMEM225 GLS2 NT5C1A NDUFB9 VLDLR MAP3K21 VTCN1 FAM217A PCK2 OS9 IARS1 GATA4 FBXO2 MAN1A2 KCNQ1 PRTN3 CASP9 GJB1 P2RX1 HDLBP PNLIPRP2 ADARB2 EI24 RPL34 CELA3B ANPEP SEC23B CELA2A UBE2R2 LNX2 COG6 PRXL2A CMTM8 DIS3L ALDH3A2 TPD52L1 TMED2 FBXO21 TRIAP1 NOSTRIN CAMK1D SMDT1 PDIA2 MAP3K13 SYBU DTNA DNAJC3 PLPP5 ECE2 HINT2 VIPR2 MTIF2 RWDD1 BACE1 COA1 PIGH MACO1 PNLIP MINDY1 FN3K CFAP43 POLR1D NEDD4L OR2Y1 MSRB1 AMBP PHGDH RFNG MPC1 ZC2HC1C HDDC3 ATG4A ICA1 SYCN ACTR3C MGAT4A PKHD1 SPCS2 PLXNA2 P2RX4 MXI1 SRP68 CFAP91 EPHX2 ARMCX6 ZNF33B SPACA3 ITPRID2 FAHD2A GATC NUDT9 CLPS PNLIPRP1 ZNF32 SLC67A2 ACY3 MT1H SLC25A5 ERN1 GAS2 REG1A NCMAP MMAB LMAN1 SKOR2 PEBP4 MT1F SERPINB1 GNMT CCDC149 IMPA2 BCAT2 ATP1A1 SPMAP2 SATB1 GKAP1 FKBP2 CYP39A1 BOLA3 TIFA FHIP1A GGA2 YPEL1 BCAT1 TOB1 AOX1 PROX1 PHKA1 STRBP LMO3 PTPN3 CELA3A CIRBP TM7SF3 TRIM50 SMIM7 MKNK2 ZMYND12 BTD FETUB KCNJ16 ANKEF1 SPINK1 RPL37A ARL6IP4 PXMP2 XK ARV1 ERICH5 MAP3K5 PDIA6 ARFIP2 NDUFV3 ERI2 APPL1 GATM PGCKA1 MMUT TMEM147 SPAG4 RTN2 DNASE1 ADHFE1 CDK5RAP3 TCIRG1 SLC25A6 SLC27A2 H4C2 OR5M10 CAT ZNF85 TEX2 GJC3 SDK1 BET1 CRAT PRSS16 KLF11 PELI2 HYOU1 PRDX4 THRB SLC44A3 RIDA DNAJB9 SLC16A12 OR8D4 MCEE SERPINI2 IPO5 SLC16A10 CHST9 CADPS2 PLD5 AGA RRS1 KLK1 PSEN2 SPMIP6 SCAND3 PCMTD1 YARS1 EHHADH RNF151 ASNS MRPS33 GP2 PPIF TOM1L1 COQ10A ERC2 ZNF782 RSAD1 MCOLN3 CPA1 BHLHA15 RAB39B MTUS1 GPHN TMEM181 REEP6 GTF3A DNAJC19 PHYHIPL MARVELD3 RPL18 CCDC112 COG3 ALDH6A1 CCDC110 DIRAS3 SEC61B CHAF1B CHRNA7 CAMSAP3 KIAA1328 SLC25A20 GSTO2 TTN JADE1 LARP1B ACAT1 SPSB4 PBLD SNTB1 RRBP1 TMEM97 PSKH1 RNF212 KCNN2 EIF2S2 CGNL1 AZGP1 GRHL2 STXBP6 TMED10 ENPP5 ANXA9 CFTR CLDN10 PARD3 VWA8 ZNF620 GSTA2 ADAMTSL3 STK32A TPT1 BCL7A NRCAM SYTL5 TBC1D30 SLC9C1 CBY1 FBP2 SHC3 COBLL1 ESRP1 SLC37A4 DPEP1 PRSS57 FGFR1 DNMT3B PAK3 CEP70 TMEM232 CHRM3 TRIM24 WLS P4HB TTC17 SRBD1 RBPJL CKM CYB5A ERBB4 SLC25A10 SLCO4C1 EPB41L5 FOXP2 MAPDA ALDH1L2 A1CF RAB26 SMIM19 ATG2B PAIP2B SEC11C OR7D4 HOMER2 GRPR SYDE2 WNK2 SSR2 IFRD1 PACSIN2 SLC25A37 NOA1 ATP12A SERPINA4 RPL3L COPS3 HSD17B4 STARD13 VEPH1 BICDL2 GLP1R CEP164 UST CTNND2 ANAPC16 LYSMD2 GGACT SERPINA6 MRPL2 FAM174B CPT2 GUCA1C CRELD2

Column: Data_Sheet_6.csv--Gene_Expression_values_of_Microarray_RNA-seq_and_TCGA
Caption: gene expression values of normal pancreas in graphical representation, and values are provided in **Supplementary Table 5**  Click here for additional data file
Genes (110): SPP1 MYL12B EGFR VEGFA ITGB5 LACTB LAMB2 ITGA11 THBS1 FLNA ACTN4 ITGB6 HMMR ACTB FLNB ADGRB2 PDGFRB LAMA5 COL4A2 NTMT2 BAD CDC42SE1 ACTG1 HGF PRKCB PDGFRA ITGA3 COL6A3 GRB2 ROCK1 IGFN1 ITGA5 COL1A1 LAMC2 ITGA1 ACTN1 MYL12A ITGB4 PFN1 ITGB1 ITGA2 MYLK LAMB1 COL1A2 TLN1 VASP COL6A2 SDC1 ITGB1BP1 TNC SLFN12 LAMA2 TMT1A CTNNB1 ITGA8 COL4A5 DIAPH1 RAP1A ZYX SLFN11 ITGA6 ACTBL2 LAMB3 VCL ITGB8 VEGFC PTK2 PDGFC CDC42EP5 THBS2 SLFN13 CAV2 METRNL RAC1 IGF1R IGF1 COL4A1 ANKFN1 CD44 FN1 HSPG2 CCND3 ITGAV CD47 AGRN SERAC1 ETFBKMT CAV1 LAMA3 ELK1 EEF1AKMT3 ITGA4 SRC AKT3 COL6A1 BIRC3 MET METAP1D BCAR1 CAPN2 PAK1 PARVG LAMA4 LAMC1 RAC2 MYL9 CDC42EP4 VAV1 SDC4 FYN
